Paper: PMC11967762
Source: Rummagene, which extracts columns of genes from supplementary tables. Genes are given as human symbols even where the study used another organism, and not in the table's order.

Column: ADVS-12-2408753-s001.docx-2-Genes
Genes (844): A1CF, AASS, ABCA6, ABCC2, ACAN, ACE2, ACP7, ACTA1, ACTG2, ACTL8, ACTRT3, ACVRL1, ADAM32, ADAMTS10, ADAMTS2, ADAMTS8, ADAMTS9, ADGRE1, ADGRF3, ADGRF4, ADGRL2, ADGRL3, ADM, ADM2, ADRA1D, ADRA2A, AK3, AKR1C1, ALDH1L2, ALG1L2, ALX4, AMBP, AMTN, ANGPT4, ANK3, ANKRD18A, ANKRD30B, ANKRD63, ANKS1B, ANO5, ANOS1, ANXA8, APC2, APOBEC3D, APOBEC3G, APOL6, AQP1, ARC, ARHGAP36, ARHGAP6, ARHGEF15, ARHGEF6, ARMC3, ARMH2, ARSL, ASB9, ASNS, ASPNAT, ATF7IP2, ATOH8, ATOSA, ATP6V0D2, ATP8A1, ATP8B3, ATP9A, AVPR2, AXIN2, AZIN2, B3GALT2, B3GAT1, B4GALNT2, BAG1, BAHCC1, BARX2, BBS5, BCAN, BHLHE40, BLID, BMF, BMP6, BMPER, BOP1, BTBD8, BTD, BTN1A1, BTNL9, C11orf91, C1QTNF1, C1S, C1orf50, C3AR1, C3orf18, C3orf80, C7, CACNA1C, CACNA2D3, CACNG8, CALB1, CALCR, CALHM3, CAMK1, CAMK1D, CAMK1G, CAPN3, CAPN5, CARD14, CARF, CATSPERD, CBLN2, CCDC154, CCDC160, CCDC188, CCDC78, CCDC88B, CCL2, CCL20, CCL5, CCNB3, CCPG1, CCSER1, CD163L1, CD72, CD82, CD8A, CDCP1, CDH17, CDH18, CDSN, CDYL2, CEACAM1, CEP15, CFAP263, CFAP91, CFH, CGN, CHAC1, CHAD, CHN1, CHRNA9, CHRNB1, CHRNB2, CHST6, CHST9, CIITA, CILK1, CKMT1B, CLDN10, CLDN3, CLEC7A, CLIP4, CLRN3, CLUL1, CLVS1, CMKLR2, CNKSR1, CNTNAP3, COL15A1, COL1A1, COL3A1, COL4A4, COL4A5, COL5A1, COL5A3, COL8A1, COLEC12, COMP, CORO2B, COX6A2, COX6B2, CPA4, CRACD, CREB3L3, CREBRF, CREG2, CRH, CRHBP, CRHR2, CSMD3, CSPG4, CSRNP3, CST6, CTRC, CTSH, CTXN2, CUBN, CXCL10, CXCL11, CYFIP2, CYGB, CYP26B1, CYP27A1, CYP2C8, CYP2W1, CYP4F11, DAAM2, DBNDD2, DCDC2C, DCHS2, DCLK1, DCLK2, DCST1, DDIT4L, DENND2C, DHRS2, DIO2, DIRAS1, DLG3, DLL4, DLX3, DLX4, DMKN, DNAI4, DNAJC15, DNER, DNMT3L, DOCK11, DOCK3, DPF3, DPP4, DPYSL4, DRGX, DSC3, DSCAML1, DTL, DTX4, EBI3, EFCAB12, EFHB, EFR3B, EGFL8, EID3, ELAPOR1, ELAPOR2, ELOA2, ELSPBP1, EML1, EML6, ENG, ENHO, ENO3, ENPEP, EPCAM, EPHA3, EPHA4, EPHB3, EPPK1, ERC2, ESR1, ETV7, EVI2A, EVI2B, EXPH5, F11R, FAHD2B, FAM107B, FAM167A, FAM81B, FAT3, FBLIM1, FBLN5, FBXL7, FBXO15, FBXO2, FBXW10, FBXW10B, FGF1, FGFR1, FHIP2A, FHIT, FIGNL2, FLACC1, FLRT1, FLRT3, FLVCR2, FMN2, FNDC5, FOXL2, FOXL2NB, FOXO4, FOXO6, FOXS1, FPR1, FPR3, FRAT1, FREM2, FUT9, FXYD6, FZD3, G0S2, GABBR1, GABRA5, GABRB1, GABRR2, GADD45G, GAL3ST4, GAREM1, GAS1, GATA5, GBP4, GCNT3, GDAP1L1, GDF7, GFPT2, GHR, GIPC3, GJA1, GJB5, GLI1, GLIS1, GNAT1, GNRH2, GOLGA6L9, GPATCH4, GPC5, GPC6, GPHRB, GPR146, GPR17, GPR173, GPRC5C, GRID1, GRIK2, GRIP2, GSC2, GSTA4, GSTT1, GXYLT2, H2AC15, H2AC17, H2AC8, HAMP, HAS2, HAVCR2, HCLS1, HCN4, HECA, HES7, HHIPL2, HLA-DMA, HMBOX1, HMCN1, HMOX1, HOOK1, HORMAD1, HOXC11, HPN, HR, HSD11B1, HSD17B8, HTRA4, HYKK, IAH1, ID1, ID4, IDH1, IFFO2, IFI30, IFNA5, IFNB1, IFNL1, IFNL2, IFNL3, IGFBP3, IGLL1, IGLON5, IGSF10, IGSF11, IGSF9, IL10RA, IL18R1, IL21R, IL34, IMPG2, IRF6, ITGA11, ITGA4, ITGB7, ITIH6, JAK2, JAZF1, JDP2, KANK4, KBTBD13, KCND2, KCNG1, KCNIP1, KCNIP2, KCNIP4, KCNJ10, KCNJ15, KCNJ16, KCNJ2, KCNK2, KCNRG, KCNV2, KCTD19, KIAA2012, KIF12, KIF2C, KLF9, KLHL24, KLHL4, KLK10, KRT15, KRT16, KRT33B, KRT34, KRTAP5-2, KYNU, L3MBTL1, L3MBTL4, LAMB3, LAMP3, LAPTM5, LCN2, LDHAL6A, LEF1, LGALS3BP, LGI2, LGR6, LHFPL3, LIN28A, LINGO1, LIPE, LIPI, LIX1, LLGL2, LMNTD2, LPIN3, LRIT3, LRP1B, LRRC15, LRRC4C, LRRK2, LRTM2, LXN, LY96, LYG1, MAB21L1, MAB21L3, MAF, MAGED4, MAMDC2, MAP1A, MAP3K7CL, MAP7, MAPK8IP2, MBOAT1, MCF2, MDH1B, MEDAG, MEFV, MFNG, MICOS10-NBL1, MINDY4, MKRN2OS, MKX, MME, MMP10, MOB4, MOGAT3, MPP4, MSH4, MSS51, MST1R, MVB12B, MYBPHL, MYLK4, MYO16, MYO1D, MYO7A, MYOZ1, MYPN, NALCN, NAPSA, NAT2, NCCRP1, NDRG4, NEBL, NEFH, NEFL, NEFM, NEK10, NETO1, NEURL1, NFIA, NHERF4, NIF3L1, NIFK, NIPAL2, NLRP12, NLRP5, NOG, NOX3, NPAS2, NPHS1, NPNT, NPPB, NPR2, NPR3, NPW, NPY4R, NRK, NTNG2, NUTM2B, NXPH3, NYNRIN, OIT3, OLAH, OR1F1, OR52B2, OVOL2, P2RY6, PABPC1L, PABPC4L, PALD1, PANX2, PAPPA, PAX2, PC, PCDH1, PCDH12, PCDHB16, PCDHB7, PCDHGA7, PCK2, PCMTD1, PCP2, PDCD4, PDE4B, PDE4C, PDE4D, PDHB, PDZD7, PEX11G, PGA5, PGAP3, PGC, PGGHG, PHOSPHO1, PIK3C2G, PINLYP, PIPOX, PIR, PITPNC1, PITX1, PKDREJ, PKIB, PLA2G6, PLAAT2, PLAC1, PLAT, PLCB2, PLCD1, PLEKHF1, PLEKHH2, PLPPR3, PLS1, PLSCR4, PLXDC1, PMEL, PODXL, POFUT3, POSTN, POU3F2, PPFIA4, PPP2R2C, PRAP1, PRDM1, PRDM8, PRH1, PRKN, PROM2, PRR16, PRR19, PRRX2, PRSS22, PRSS35, PRSS8, PSG3, PSG4, PSG8, PSMC3IP, PSORS1C2, PTAFR, PTGIS, PTGS2, PTK7, PTPRG, PTPRN, RAI2, RANBP3L, RAP1GAP2, RARB, RASD2, RASGRF2, RASIP1, RASSF1, RASSF10, RASSF6, RBM11, RBM20, RBM24, RBM43, RBP5, RBP7, RCOR2, REEP2, RENBP, RGPD1, RGPD4, RGS11, RHEBL1, RIPPLY3, RNASE7, RNF128, RNF182, RNF223, RNF224, ROBO4, ROS1, RP1L1, RPP14, RPS17, RRH, RSPH6A, RTL9, RTN4RL1, RUMY3, RYBP, RYR2, S100A2, S100A3, SACK1F, SAMD9L, SATB1, SBK1, SBK3, SCARF1, SCD5, SCG2, SCGB2B2, SCGB3A1, SCN11A, SCN4A, SCN9A, SDK1, SDR42E1, SEMA3D, SEMA5A, SERPINE2, SESN3, SEZ6, SFRP4, SFRP5, SGIP1, SH3GL2, SH3PXD2B, SHOC1, SHQ1, SHROOM2, SLAMF8, SLC14A2, SLC16A2, SLC16A8, SLC17A7, SLC19A3, SLC1A1, SLC1A3, SLC22A13, SLC22A3, SLC23A1, SLC25A18, SLC25A27, SLC25A45, SLC25A6, SLC29A3, SLC2A2, SLC2A5, SLC3A1, SLC4A11, SLC6A17, SLC7A11, SLC7A14, SLC7A7, SLC7A8, SLC8A1, SLC9A2, SLCO1B3, SLCO2B1, SLCO4C1, SLFN12L, SLIT2, SLIT3, SLX1A, SLX1B, SMAD6, SNAP25, SNPH, SOCS2, SORCS2, SP1, SPAAR, SPACA6, SPDEF, SPINT1, SPMAP2, SPMIP6, SPNS2, SPNS3, SPOCD1, SPOCK3, SPON1, SPTB, SPTLC3, SRSF12, STAT2, STING1, STRA6, STXBP5L, SULT1A1, SULT1A2, SULT1A3, SV2A, SYCE2, SYN3, SYNE1, SYT13, SYT3, SYT8, SYTL5, TAC3, TAGLN3, TAL1, TBC1D7, TBR1, TBX10, TBX2, TBX3, TBX4, TCEA3, TCF21, TCP11L2, TENM4, TERB1, TEX12, TEX19, TFAP2C, TFCP2L1, TG, THOC7, TINAG, TLE2, TLE6, TLL1, TLR3, TMC5, TMCO5A, TMEFF2, TMEM150C, TMEM163, TMEM191C, TMEM38A, TMEM52B, TMEM63C, TMEM86A, TMOD2, TMPRSS6, TMT1A, TNFAIP6, TNFRSF10C, TNFRSF17, TNFRSF18, TNFSF15, TNFSF8, TP53I11, TP73, TRHDE, TRIM16, TRIM17, TRIM34, TRIM69, TRIML2, TRMT9B, TRPV2, TSHZ3, TSPAN2, TSPAN5, TSPYL5, TTC6, TTYH2, TXNRD3, UBQLNL, UFSP1, UGT2B4, ULBP1, ULK1, UNC13C, UNC45A, UNC5B, USP35, UTS2B, VCAM1, VEGFD, VEPH1, VGF, VIP, VNN2, VSIR, VTCN1, WDR45, WDR97, WNT10A, WNT9A, XAF1, XDH, XKR9, XYLT1, YPEL2, ZBTB3, ZBTB7C, ZFP14, ZFYVE28, ZKSCAN7, ZNF334, ZNF385B, ZNF391, ZNF404, ZNF469, ZNF501, ZNF502, ZNF521, ZNF572, ZNF585B, ZNF608, ZNF618, ZNF626, ZNF662, ZNF704, ZNF732, ZNF835, ZNF843, ZNF852, ZP4
